Paper: PMC7004516
Gene lists read by software from the paper's tables and supplementary files (Rummagene). Names were converted to human gene symbols, whatever the organism studied; row order is not kept.

Column: CAS-111-658-s003.xlsx-Sheet1-Table_S1_Information_of_MRM_transitions
Caption: The peptide sequences used for quantification of each protein level are listed in Table **S1**  Click here for additional data file
Genes (109): ACAA1 ACAA2 ACACA ACADM ACADSB ACADVL ACAT1 ACAT2 ACLY ACO1 ACO2 ACOX3 ACSL1 ACSL5 ACSL6 ACSS2 ADH5 ADH7 AKR1B10 AKR1C3 ALDH16A1 ALDH18A1 ALDH1A1 ALDH1A2 ALDH1A3 ALDH1B1 ALDH1L1 ALDH1L2 ALDH2 ALDH3A1 ALDH3A2 ALDH3B1 ALDH3B2 ALDH4A1 ALDH5A1 ALDH6A1 ALDH7A1 ALDH8A1 ALDH9A1 ALDOA ALDOC CS DLAT DLD ECHS1 ECI1 ECI2 EHHADH ENO1 ENO2 ENO3 FBP1 FH FTH1 FTL G6PD GALM GAPDH GCDH GCLC GCLM GGT1 GLRX GPI GSR H6PD HADH HADHA HADHB HK1 IDH1 IDH2 IDH3A IDH3B IDH3G KEAP1 LDHA LDHB MCAT MDH1 MDH2 NFE2L2 NQO1 OGDH OXSM PC PCK2 PDHA1 PDHB PFKL PFKM PFKP PGAM1 PGD PGK1 PGK2 PGLS PGM1 PGM2 PKM PRDX1 RPE RPIA SDHA SDHB SQSTM1 TALDO1 TKT TPI1

Column: CAS-111-658-s005.xlsx-Sheet1-Table_S3_Amount_of_expression_levels_of_113_protein_in_70_pairs_of_tumor_and_normal_mucosa_tissue
Caption: pathways in 70 pairs of freshly frozen tumor and adjacent normal mucosa tissues (Table **S3**)  Click here for additional data file
Genes (113): ACAA1 ACAA2 ACACA ACADM ACADSB ACADVL ACAT1 ACAT2 ACLY ACO1 ACO2 ACOX3 ACSL1 ACSL5 ACSL6 ACSS2 ADH5 ADH7 AKR1B10 AKR1C3 ALDH16A1 ALDH18A1 ALDH1A1 ALDH1A2 ALDH1A3 ALDH1B1 ALDH1L1 ALDH1L2 ALDH2 ALDH3A1 ALDH3A2 ALDH3B1 ALDH3B2 ALDH4A1 ALDH5A1 ALDH6A1 ALDH7A1 ALDH8A1 ALDH9A1 ALDOA ALDOC CPT1A CS DLAT DLD DLST ECHS1 ECI1 ECI2 EHHADH ENO1 ENO2 ENO3 FBP1 FH FTH1 FTL G6PD GALM GAPDH GCDH GCLC GCLM GGT1 GLRX GPI GSR H6PD HADH HADHA HADHB HK1 IDH1 IDH2 IDH3A IDH3B IDH3G KEAP1 LDHA LDHB MCAT MDH1 MDH2 NFE2L2 NQO1 OGDH OXSM PC PCK2 PDHA1 PDHB PFKL PFKM PFKP PGAM2 PGD PGK1 PGK2 PGLS PGM1 PGM2 PKM PRDX1 RPE RPIA SDHA SDHB SQSTM1 SUCLA2 SUCLG1 TALDO1 TKT TPI1

Column: CAS-111-658-s004.xlsx-Sheet1-Table_S2_Frequency_of_proteins_that_appeared_in_the_best_100_sets_by_logistic_regression_analyses_of_the_relapse_and_the_UFT_Adjuvant_therapy
Caption: AUC and counted the frequency of proteins that appeared in these 100 sets (Table **S2**)  Click here for additional data file
Genes (33): ACAT1 ACO1 ACSS2 ALDOA ALDOC CPT1A DLAT DLD EHHADH ENO1 ENO2 FH GPI HADH HADHA HK1 IDH1 IDH3B LDHB PDHA1 PDHB PFKL PFKP PGK1 PGK2 PKM RPE SDHA SDHB SUCLA2 SUCLG1 TALDO1 TPI1

Column: CAS-111-658-s004.xlsx-Sheet1-Unnamed_2
Caption: AUC and counted the frequency of proteins that appeared in these 100 sets (Table **S2**)  Click here for additional data file
Genes (49): ACACA ACADM ACADSB ACADVL ACAT1 ACAT2 ACO1 ACO2 ACSL5 ACSS2 ALDOA CS ECHS1 EHHADH ENO1 ENO2 ENO3 FH G6PD GAPDH GPI HADH HADHA HADHB IDH1 IDH3A IDH3B IDH3G LDHA LDHB MDH2 PDHB PFKL PFKM PFKP PGAM2 PGD PGK1 PGLS PGM2 PKM RPE RPIA SDHA SDHB SUCLG1 TALDO1 TKT TPI1

Column: CAS-111-658-s006.docx-0-Relapse-Risk_Prediction
Caption: of proteins to build the protein‐based classifiers for relapse risk and UFT benefit (Table **S4**)  Click here for additional data file
Genes (9): ACAT1 ACO1 ALDOA FH HADH IDH1 PDHB PKM SUCLA2

Column: CAS-111-658-s006.docx-0-UFT-Benefit_Prediction
Caption: of proteins to build the protein‐based classifiers for relapse risk and UFT benefit (Table **S4**)  Click here for additional data file
Genes (8): EHHADH ENO2 G6PD HADH MDH2 PDHB SDHB TPI1
